Paper: PMC12848846
Gene lists read by software from the paper's tables and supplementary files (Rummagene). Names were converted to human gene symbols, whatever the organism studied; row order is not kept.

Column: JIMD-49-0-s001.pdf-0-Target_protein
Genes (6): BCL9, DPY30, GAPDH, HDAC1, RUSC2, SLC6A20
